Paper: PMC11428889
Gene lists read by software from the paper's tables and supplementary files (Rummagene). Names were converted to human gene symbols, whatever the organism studied; row order is not kept.

Column: biomedicines-12-02019.nxml-Table_1-Gene
Genes (16): FMR1, EP300, NEO1, USP21, AP3S1, HNRNPM, PRKCE, NF1, SYT1, SORL1, GNAQ, RAN, ATP6V0D1, DRD2, IRF8, TRIM37
